Paper: PMC3969817
Gene lists read by software from the paper's tables and supplementary files (Rummagene). Names were converted to human gene symbols, whatever the organism studied; row order is not kept.

Column: v1.xml-Table_I-Gene_Symbol
Genes (9): CCL18 CD40 COL1A1 COL1A2 IL13RA2 SELE SELP SERPINE1 SOCS1

Column: v1.xml-Table_II-Gene_Symbol
Genes (17): CCL11 CCL2 CXCL10 CXCL2 CXCL3 CXCL5 CXCL8 GTPBP1 ICAM1 IL1B IL6 LCN2 MMP9 NOD2 PTGS2 SELE SLPI
